Paper: PMC7841926
Gene lists read by software from the paper's tables and supplementary files (Rummagene). Names were converted to human gene symbols, whatever the organism studied; row order is not kept.

Column: ao0c05680_si_002.xlsx-Table_S2-Unnamed_7; ao0c05680_si_002.xlsx-Table_S2-Unnamed_9
Caption: ao0c05680_si_002.xlsx
Genes (455): GGACT, CACNA1D, THRA, HTR1B, UQCRB, RPL3, DRD4, SLC38A3, FGF2, VDR, MTOR, GAPDHS, ANXA1, CHRM5, SLC19A3, UQCR10, CYSLTR1, LYZ, CTPS1, ESR2, CYP19A1, PPP1CC, SLC18A2, PPIA, AMY1A, HSP90AA1, VEGFA, GRIN3B, MASP2, CACNB2, PHYKPL, CACNA2D1, TRPV1, OPRD1, MTTP, CHRNA10, CHRNA1, KCNMA1, TLR4, SLC7A1, TNF, PPAT, ASRGL1, CHRNB1, IL4I1, ABAT, CA12, PTGS1, CYBB, CA9, SDHC, BCHE, PDE10A, YWHAE, GSS, GABRB3, CHRM2, UQCRQ, CTH, RXRA, LARS2, TAT, ACY1, NFS1, PAICS, AADACL2, HK1, PFN1, AKR1C1, PPIH, RHO, OAS1, CYP1A2, TARS1, SLC7A8, PIK3R1, LARS1, FARSA, CHRNE, SOD2, TGM3, GABRA4, CACNB3, AGXT2, GOT1, CHRNA5, BCAT1, ARG2, CACNA1G, ETFDH, GRIN1, F2, RARA, SLC1A1, P4HA2, ENOX2, MIF, CARS2, CYP2B6, MAN1B1, RNASE1, AARS1, PIK3CG, CAMP, DRD1, PIN1, LGALS2, THNSL1, SLC6A12, ATP5F1A, SRD5A3, AMY2A, YARS1, CACNA1B, CACNA1I, CHRM1, GNPDA1, ADRA1A, ABCB1, ACADSB, CAD, SMARCA5, VCAM1, PYGM, ESR1, GPT, CACNA1A, TUBD1, LCT, GSTP1, HSD3B1, CHRNA6, KCNH2, ADSS1, SELE, AKR1C3, RARG, TUBE1, MGMT, PTGDR, TRIM13, JUN, SLC1A4, PYGL, ACYP2, GCK, CHRNA2, SIGMAR1, DDC, LGALS7, CHRM4, ACCS, CACNA1C, ABO, NCF4, SIGLEC1, SLC7A2, BGLAP, GOT2, GABRB2, CA2, L3HYPDH, CTSB, ZFY, SLC7A3, CSAD, PIK3CA, HCK, AMY2B, CDK6, RXRG, ACY3, IFNB1, PYCR2, CA3, HTR2C, ADSS2, SLC6A11, CPA1, TAS1R2, PCCB, TUBA1A, UQCRH, GATM, FUBP1, ADRA2A, GABRD, CASK, GABRA1, PRKCB, SRD5A2, ADRA2B, THRB, CTRB1, ORM1, MT-CYB, GABRG1, NDUFC2, GABRB1, EPRS1, SLC5A2, PAH, IARS2, CA4, OAZ1, PDE4A, NR3C2, PGRMC1, PLA2G2E, CES1, GLTP, KRTAP5-2, GCLM, AOC3, TUBG1, GABRP, TUBA4A, SQLE, SLC25A12, P3H3, CYC1, NR1I3, FGF1, FARSB, ASPA, PPARG, GRIN2D, ADRB2, CHRNB2, GLT6D1, PTGIR, HIF1AN, PPIC, NCF1, SLC6A14, CSNK2A1, PLA2G1B, SRD5A1, GRIN3A, PPARA, SLC6A2, CDO1, DRD2, FPR1, MBL2, PLK1, HSD11B1, AARS2, TPO, IARS1, OAZ2, PPIF, DARS2, ALDH2, TOP2B, NCOA2, SOAT1, SLC7A4, RARB, KARS1, SLC6A1, DRD5, PGR, HTR2B, SHBG, PLPBP, GLO1, CA1, ADRA2C, FARS2, BPHL, CHRNA7, SFTPD, NME1, ATP1A1, LCTL, ADRB1, NPPB, CHRNA3, GABRG2, GABRA2, P3H2, SLC36A1, PRSS1, HIF1A, VKORC1, NCF2, CTBP1, PRKACA, GABRG3, CACNA1F, UGT3A1, OAT, NOS1, GJA1, SLC25A13, CACNB1, NCOA1, TH, DPP4, F10, DARS1, PPARD, UQCRC1, PRKCD, NR3C1, SLC6A4, SOAT2, LCMT1, IYD, CHRNB3, RXRB, APCS, SDHA, OPRL1, CACNA1S, TARS2, NCAN, CHRNA4, PYCR3, PTK2B, GABRA3, GABRA5, IMPDH2, NARS2, UGT1A9, CRH, KYNU, HTR1D, AR, CA14, ASPH, GRIN2A, GLRA3, CHRNA9, IMPDH1, SLC25A2, CA7, HIBCH, NR1I2, ASS1, CYP2A6, WARS2, PARS2, OTC, ADRA1D, STK17B, AGXT, GSR, KYAT1, SLC1A5, ASNS, PRKCA, COMT, GPT2, GPHN, CBS, CALY, TOP2A, CREB1, SYK, SULT2A1, PTGIS, GRIN2C, CA6, PRODH, ACHE, EGF, GLUL, GGCX, HSD17B1, ANXA5, PTGS2, SDHB, YARS2, CHRNB4, OAZ3, EPOR, ORM2, UQCRC2, CACNG1, KRTAP5-3, CA5B, HTR2A, HTR3A, UQCRFS1, SULT2B1, P2RY12, SLC6A13, CYP11B2, RAC1, VARS1, GABRQ, GCLC, P3H1, PPIB, SDHD, LCMT2, SLC25A15, ADRB3, PIM1, POMC, PPIG, CYP2C9, CHRNG, CYBA, SLC18A1, NARS1, MB, DAO, WARS1, CACNA1H, ATP5F1C, PYCR1, LCN2, BCAT2, CACNA2D3, CRYZ, TUBB, CYP17A1, OPRM1, PVALB, CACNA2D2, HMOX1, CHRND, CYSLTR2, CARS1, S100P, GABRE, ARG1, DRD3, CHRM3, SERPINA1, SLC6A3, RAC2, PKIA, AKR1C2, CYTH2, CA5A, HTR1A, NQO1, NUDT9, SLC6A7, HTR1F, GABRA6, GRIN2B, PTPN1, ATP5F1B, CACNB4, PDE4B, OPRK1, FKBP1A, P4HA1, NPY, ADRA1B

Column: ao0c05680_si_002.xlsx-Table_S3-Table_S3_Known_therapeutic_targets_acting_on_GIDs
Caption: ao0c05680_si_002.xlsx
Genes (80): GHRL, GUCY2C, SPINK1, BMPR1A, CTC1, GAST, PLA2G4A, GHSR, BRS3, ENPP7, B3GNT6, NOXO1, PIK3R1, TTC7A, NMU, PROK2, GPX2, CDH17, VIPR1, MTRR, LTBP4, GNAS, RSPO1, FOXL1, HRH1, TTR, RUNX1T1, IL2, NFKB1, APC, POLG, VWF, ACVRL1, CFTR, SORBS2, SPRY2, MMACHC, HCRTR2, EGFR, GALR1, SCTR, KCNB2, GCG, MOGAT3, GALR2, MTHFR, HRH2, SLC9A2, MMUT, TFF2, LIPF, AIM2, LYZ, WDR37, MMAA, REG4, SLC44A4, MTR, PYY, NR3C1, TFF3, CXCR4, KIF26A, L1CAM, MLNR, GLP2R, URI1, KLF5, ANXA1, MLN, SLC9A4, GDNF, PERCC1, HCRTR1, LRP6, UGT1A8, CCKBR, CCKAR, SLC9A8, PLA2G7

Column: ao0c05680_si_002.xlsx-Table_S4-Table_S4_PPI_network_between_SMT-related_targets_and_GIDs-related_targets
Caption: ao0c05680_si_002.xlsx
Genes (469): PPARA, AGXT2, DRD5, CBS, HCK, ETFDH, SPRY2, ADRA1B, HTR1D, GUCY2C, CYSLTR1, GPHN, GRIN2D, SOAT1, CHRNA5, CACNA2D3, PROK2, SOAT2, SLC18A2, GALR2, HTR2A, CDO1, CACNA1H, NOXO1, SLC6A13, HTR2B, PARS2, SLC1A1, GRIN2C, TUBE1, SLC7A3, PYCR2, HSD3B1, SLC9A8, NOS1, ACADSB, ACYP2, CASK, CTSB, RHO, APC, CREB1, CCKAR, GABRB1, CHRNB1, UQCRFS1, OTC, PPP1CC, VEGFA, CYC1, SRD5A1, BCAT2, P4HA2, CA4, OAS1, GRIN2A, REG4, VKORC1, PAICS, CHRNA1, CAD, PKIA, CHRNA2, CARS2, PDE4B, TUBD1, BRS3, MMAA, GABRQ, PPIH, TFF2, PLA2G4A, CA5A, YWHAE, CHRM5, SLC5A2, SLC7A8, CHRNA6, PPARG, CACNA1I, PCCB, OAZ1, ACHE, TRIM13, CACNA1G, CCKBR, PIN1, ABCB1, NARS1, DARS1, CA1, ASS1, SIGMAR1, GCK, CARS1, MTR, ASPA, GCG, IARS2, F2, PPARD, GABRA6, CA14, ADSS2, PIK3R1, IFNB1, PVALB, SDHA, GCLM, SLC6A12, TPO, WARS1, FARSB, PPIC, CSAD, SLC7A4, CACNB1, HCRTR2, PYY, HTR3A, FARSA, BCAT1, CA7, CYP2B6, POMC, CYSLTR2, CYP11B2, OPRL1, F10, CA2, AR, MASP2, GABRG3, GNAS, CTBP1, L3HYPDH, NCOA2, DRD2, NR1I2, DARS2, UQCRB, AARS2, HIBCH, OPRM1, TUBA1A, KCNMA1, ACVRL1, CACNA2D1, NFS1, SCTR, ATP5F1B, MT-CYB, HRH2, SFTPD, TUBA4A, MB, MBL2, NR1I3, BGLAP, RSPO1, GHSR, MTRR, DRD1, LCMT1, KCNH2, GLRA3, CTRB1, POLG, AARS1, CYBB, PTK2B, ADRA2C, TUBG1, GRIN1, IARS1, ORM2, URI1, CHRM2, UQCRH, LYZ, KCNB2, CYTH2, DRD3, P3H3, CHRM4, GLUL, AOC3, PLPBP, GLO1, NCOA1, SLC36A1, SLC9A2, GABRA4, HSP90AA1, CHRNA9, FPR1, GABRA5, RUNX1T1, IL4I1, PPAT, SDHC, GATM, JUN, PTGDR, HTR1B, NCF2, GNPDA1, CPA1, SLC25A12, GPT2, P3H2, PLA2G2E, CYP19A1, OPRK1, SHBG, CACNA1C, AMY2B, AKR1C2, FKBP1A, CYBA, MLN, ABO, ESR1, UQCRQ, NCF4, VCAM1, CACNA1D, SMARCA5, CTH, ADRA1D, DDC, NFKB1, ADRB3, AGXT, HIF1A, TRPV1, HTR1A, SLC6A2, NARS2, ADSS1, TGM3, PTGS1, RAC1, SQLE, OAT, CHRNB3, PRKCB, CACNB4, EGFR, SLC18A1, FGF2, VDR, KYAT1, VWF, GABRG1, TLR4, HIF1AN, PPIG, RXRB, PAH, GABRA3, CA3, HRH1, APCS, FUBP1, ENPP7, VARS1, CES1, PIK3CG, CHRM3, CYP2A6, SRD5A2, CYP2C9, ACY1, NPPB, RXRA, EPRS1, TAT, PRSS1, ANXA5, SOD2, CHRNE, GABRA2, RXRG, MMUT, TARS2, PTGIR, NR3C2, SLC38A3, PPIB, YARS2, KARS1, SLC6A7, GPT, CXCR4, PDE10A, FOXL1, OPRD1, YARS1, PLA2G1B, DPP4, SLC9A4, GSTP1, SLC25A15, VIPR1, LARS1, SYK, IL2, GCLC, NQO1, CACNA1B, HK1, CALY, ADRA2B, GOT2, P2RY12, TNF, RARA, TOP2B, NCF1, ALDH2, PIK3CA, LARS2, UQCRC2, PDE4A, RNASE1, PRKCA, GSR, TAS1R2, NDUFC2, TFF3, CHRNA4, GABRB2, GABRB3, SLC25A13, LCN2, SLC6A14, GABRG2, AIM2, RARB, GAST, NCAN, CHRNB4, CACNA1A, GOT1, RARG, HSD17B1, NME1, UGT1A8, ADRB2, HSD11B1, ATP5F1A, GDNF, TUBB, PYGL, FGF1, CYP17A1, L1CAM, CTPS1, PRKACA, GJA1, ADRA1A, LCT, CA5B, MAN1B1, SERPINA1, AKR1C3, UGT1A9, MGMT, MTTP, BCHE, GSS, CRH, ARG2, PIM1, DAO, PPIA, P4HA1, ABAT, CHRNA7, CHRND, MTOR, ORM1, SLC7A1, CHRNA3, GAPDHS, LRP6, SLC6A4, CACNA2D2, THRA, LIPF, MMACHC, THNSL1, GPX2, ASPH, HTR1F, GRIN3A, GABRP, COMT, ADRA2A, CACNA1F, GALR1, WDR37, UQCR10, ANXA1, TOP2A, SELE, PYGM, CAMP, NMU, THRB, CHRNG, ARG1, BMPR1A, SLC1A5, CHRM1, EGF, RAC2, SLC1A4, PRKCD, PTGS2, MTHFR, KYNU, ATP1A1, HTR2C, FARS2, ATP5F1C, CYP1A2, NR3C1, IMPDH1, TARS1, SDHB, ASRGL1, CA6, SPINK1, PGR, SDHD, GRIN2B, CRYZ, RPL3, AKR1C1, ADRB1, CACNB3, PYCR1, AMY1A, GHRL, SLC6A3, LGALS7, IMPDH2, CDK6, GABRD, NUDT9, HCRTR1, SLC6A1, TH, CACNB2, GABRE, CHRNB2, PTPN1, PLK1, CA9, ESR2, CACNA1S, NPY, GLP2R, AMY2A, OAZ2, KLF5, GABRA1

Column: ao0c05680_si_002.xlsx-Table_S4-Unnamed_1
Caption: ao0c05680_si_002.xlsx
Genes (473): CHRNA6, HCK, ASS1, PLA2G7, HSP90AA1, PVALB, PPIC, ACHE, MTRR, PIM1, AR, HIBCH, ORM2, FOXL1, CHRM1, CACNA1S, DAO, PDE4A, PPIF, PYCR1, ARG1, YARS1, ATP5F1B, PTPN1, MT-CYB, NPY, MAN1B1, ESR1, GSTP1, P4HA1, SLC5A2, CAMP, GPHN, EGFR, CYSLTR2, LGALS2, CYBB, SLC1A1, SULT2A1, IARS1, SDHD, ADRA1D, CHRNA10, ANXA5, CYP1A2, SLC6A13, NR3C1, GRIN2B, P2RY12, KIF26A, ANXA1, GLRA3, GALR1, ADRB1, VWF, KYNU, OAZ2, CALY, S100P, TRIM13, CARS2, VKORC1, AMY2B, RSPO1, HRH2, NMU, NME1, RXRB, ADRA2A, OAS1, CARS1, TUBA4A, CA2, GABRA2, GHRL, DRD4, RARG, RPL3, CHRM4, CACNG1, FARS2, CA14, RXRG, ORM1, CREB1, KARS1, DPP4, GLP2R, GUCY2C, MMAA, GNAS, SELE, SLC7A1, PARS2, CYP11B2, FKBP1A, WARS1, APC, PIN1, PGR, NARS1, GDNF, SPINK1, CACNA1B, IARS2, OPRK1, SIGMAR1, PYGM, UQCRC2, LTBP4, PYCR2, SLC6A11, ACADSB, PTGIR, GCLM, CA12, GRIN2D, APCS, CHRNA7, ATP5F1A, GHSR, OPRL1, GSS, P3H1, CHRNB2, CTPS1, CYC1, TNF, REG4, CSAD, CHRM3, SFTPD, GABRE, SLC6A4, CA4, ATP5F1C, CHRNB1, GJA1, GLO1, TARS1, SLC6A7, PTGS2, CTH, NPPB, PDE4B, OTC, PAICS, SLC1A4, TUBG1, F2, CES1, HIF1A, GATM, HSD11B1, LARS2, SLC25A12, TLR4, CACNA2D1, CYBA, PYGL, MLNR, BCHE, PROK2, GCK, HSD3B1, GAST, HTR3A, CRYZ, PTK2B, KCNH2, IYD, SOD2, TOP2B, BGLAP, P3H2, CACNB1, NCOA1, TARS2, PPIB, GAPDHS, SHBG, NR1I2, PRKCB, MOGAT3, AKR1C3, EPOR, GALR2, MIF, SDHB, SDHA, CDO1, GABRB1, BCAT2, EPRS1, BRS3, GABRP, CA5A, OPRM1, SLC1A5, GCLC, TPO, WDR37, SLC6A1, NR3C2, TRPV1, GABRG2, TUBB, MMUT, RHO, SLC7A8, ARG2, RAC1, PTGIS, PTGS1, HMOX1, DRD2, PIK3CG, CHRNG, CHRM2, PPARA, PCCB, TUBE1, GABRA4, GCG, NOXO1, KLF5, NR1I3, FGF2, THRA, EGF, ABAT, MB, UQCRB, GOT1, CHRNA4, THRB, NFKB1, IMPDH2, HCRTR2, YWHAE, POLG, URI1, PLA2G4A, TH, HTR1B, ADRB3, PIK3R1, RAC2, CTBP1, ADRA1B, MLN, PPIG, ADRB2, UGT3A1, GSR, OAZ3, GRIN3B, SORBS2, NCF2, GABRD, PRKCD, HTR1D, LRP6, CBS, DRD3, P4HA2, FARSB, DARS2, TAS1R2, HTR1F, UQCRQ, MTHFR, COMT, RARA, FARSA, CACNA1G, HRH1, SLC25A2, PYY, PRKCA, HTR2A, PRSS1, CHRND, TFF2, HTR1A, POMC, SQLE, AIM2, GPT2, VDR, GOT2, PTGDR, CYP2A6, SLC36A1, PFN1, PGRMC1, RARB, SIGLEC1, TAT, CTSB, GABRA3, CA9, GRIN1, SCTR, SERPINA1, GRIN2C, GABRA1, GABRB3, WARS2, TUBD1, HIF1AN, ASPH, PLK1, GRIN2A, AARS1, PYCR3, TOP2A, BCAT1, KCNMA1, GABRQ, SOAT2, ADRA2C, ATP1A1, ACVRL1, AKR1C2, NDUFC2, NUDT9, UQCRC1, PIK3CA, ADSS2, GABRG1, MGMT, CACNA1C, UQCRH, SLC19A3, NCF1, RXRA, LARS1, GABRA5, CACNA1H, AKR1C1, CSNK2A1, CXCR4, LCN2, ADRA1A, SLC25A15, YARS2, GABRB2, HTR2C, PPP1CC, NOS1, SRD5A1, L3HYPDH, SLC7A4, SMARCA5, HTR2B, NFS1, ACY3, CYP19A1, SLC18A1, CHRNA3, ABCB1, CACNA1D, PPARG, CDH17, UGT1A9, ALDH2, CA3, CYP17A1, CHRNA1, NARS2, PLPBP, NQO1, TUBA1A, OAT, HCRTR1, SULT2B1, IMPDH1, CYP2C9, CCKBR, GPT, PAH, VEGFA, DRD5, CRH, DARS1, PPAT, CACNA1I, STK17B, CACNA1A, LCT, UGT1A8, PLA2G1B, SLC9A2, UQCRFS1, TTR, THNSL1, LYZ, ESR2, CAD, AGXT, CHRNB4, VARS1, DRD1, MBL2, GRIN3A, ACCS, CA6, GPX2, KYAT1, SRD5A3, SYK, NCF4, CHRNA5, CHRM5, CYP2B6, PPARD, ASNS, HK1, PRKACA, PPIH, NCOA2, DDC, CACNB3, SDHC, OPRD1, CA7, SLC6A3, CACNA1F, LGALS7, F10, GLUL, AMY1A, CCKAR, HSD17B1, SLC18A2, CHRNB3, CACNA2D2, IL2, L1CAM, CACNA2D3, CFTR, CHRNA2, CTC1, NCAN, SLC7A2, SLC6A2, CHRNA9, BMPR1A, AARS2, FPR1, ADSS1, VCAM1, ASPA, SPRY2, VIPR1, GABRA6, CDK6, MTR, UQCR10, CHRNE, CASK, CTRB1, MTOR, MMACHC, IFNB1, GGCX, CACNB2, SLC7A3, AGXT2, JUN, AOC3, CPA1

Column: ao0c05680_si_002.xlsx-Table_S4-Unnamed_5
Caption: ao0c05680_si_002.xlsx
Genes (531): FARSB, ABCB1, CYSLTR1, ABO, STK17B, GABRA4, SLC6A11, GDNF, SLC25A12, ADRA2B, GNPDA1, THRA, BGLAP, PERCC1, BPHL, PPIA, GABRD, CRH, CHRM5, LGALS2, PDE4B, TARS2, GHRL, SLC7A2, KYAT1, OPRD1, NOXO1, SIGMAR1, ADRA1B, CACNA1H, CHRNB3, SLC6A2, TRIM13, HTR1B, PIK3R1, SLC9A2, WDR37, PHYKPL, ARG2, F2, B3GNT6, PPIF, CHRNG, TFF3, GABRE, GLRA3, CHRNA7, P4HA1, PYCR1, HIF1A, PPAT, IYD, GABRA3, CACNA2D3, ADRA1A, PFN1, WARS2, TGM3, PYCR3, HSD17B1, GUCY2C, SLC25A13, BCHE, L3HYPDH, YARS2, CSNK2A1, NCF2, EGF, ASNS, DRD5, ASS1, MMUT, SQLE, NR3C1, CACNA2D2, PTGS2, SLC7A4, DRD4, SULT2B1, DRD2, ESR2, GRIN2B, GCLC, ASRGL1, GLTP, CHRM4, KLF5, PIK3CG, ATP1A1, SLC6A1, IMPDH1, ANXA1, DRD3, NR1I2, CHRNA2, GRIN2C, LTBP4, SLC9A4, NCAN, PRKCB, CCKAR, NOS1, SLC6A7, CYP19A1, NPY, SHBG, ARG1, HSP90AA1, COMT, MB, GABRB3, GGACT, MLNR, TAT, CHRNA5, UGT3A1, NMU, RPL3, CTBP1, GALR2, SRD5A2, GABRG1, GSTP1, ORM2, CA14, PTGDR, CXCR4, ATP5F1B, RNASE1, PTGIR, UQCRQ, CHRNA6, KCNB2, ASPA, PYCR2, ATP5F1A, CREB1, CA2, PLA2G7, GABRQ, ANXA5, MIF, GCG, GABRG2, S100P, ACVRL1, ETFDH, SLC6A14, NDUFC2, LCT, RAC1, SULT2A1, GOT1, KIF26A, ASPH, SLC6A3, AKR1C3, OAS1, HTR2A, HTR3A, HTR1F, TUBB, CHRNE, CDO1, ATP5F1C, GABRA1, MTR, ACY3, CACNB2, GABRP, RXRA, HRH2, ADRB3, HCK, VDR, UQCRFS1, FUBP1, PGR, AR, NR1I3, PAICS, PPIG, CTH, PIN1, PLA2G1B, AMY1A, PLK1, POLG, CACNB4, CYC1, GABRB2, TTC7A, BRS3, SFTPD, AKR1C2, SELE, PPIH, CCKBR, CACNA1G, CACNA1D, ADRB2, SOD2, SDHB, ACHE, THNSL1, AGXT, IARS1, P2RY12, DDC, PLA2G4A, MLN, OAZ1, DRD1, NCOA1, SDHC, ALDH2, GPHN, RAC2, APCS, UGT1A8, BMPR1A, AARS2, PDE10A, RARG, PYY, KCNH2, REG4, VEGFA, OPRK1, HIBCH, VWF, SPINK1, CDH17, PPP1CC, CYSLTR2, CA5A, SLC7A1, LIPF, ORM1, SDHD, CA6, ADRB1, LCMT1, CHRND, CYBA, CHRNB1, UQCR10, AGXT2, AADACL2, THRB, GPT, FGF1, MTTP, OPRM1, GPT2, NARS2, SLC1A4, SYK, PROK2, LGALS7, ADRA1D, CES1, CACNG1, DPP4, CA3, SERPINA1, CTSB, GLO1, CASK, P4HA2, HTR1D, SLC5A2, PTK2B, DARS2, CHRM3, PVALB, ACY1, MASP2, YWHAE, PTPN1, CBS, PRKCA, GABRA5, PYGL, EGFR, GRIN3B, OAZ3, TLR4, TOP2A, KARS1, CYP11B2, MMACHC, TUBA4A, CA9, CACNA1F, CTPS1, VCAM1, GLP2R, NME1, GLT6D1, SLC25A2, GRIN2A, L1CAM, GAST, FKBP1A, GCK, TH, GHSR, FARSA, PDE4A, GALR1, MAN1B1, TUBE1, RSPO1, CSAD, RHO, SLC25A15, HRH1, RXRG, IFNB1, URI1, APC, AMY2B, ENPP7, PTGIS, OPRL1, BCAT2, TUBD1, PPARA, MTHFR, ACCS, SRD5A1, CTRB1, UGT1A9, SLC6A12, GCLM, GNAS, ESR1, CACNA1C, CACNA2D1, PPARG, SPRY2, LCMT2, HTR1A, TUBA1A, HK1, VIPR1, P3H3, FPR1, LRP6, NCOA2, CYTH2, ENOX2, OAZ2, CHRNB4, GJA1, CPA1, PPIC, MBL2, GABRB1, WARS1, BCAT1, POMC, TNF, SRD5A3, ABAT, AARS1, CHRNB2, CYP2A6, CARS1, NQO1, CACNA1A, UQCRC1, FARS2, CHRM2, SOAT1, MGMT, GABRA6, RXRB, PLPBP, CAMP, NR3C2, DARS1, CHRNA1, HSD11B1, CA7, IMPDH2, LARS1, F10, ADRA2A, SLC6A13, VKORC1, GATM, ZFY, ADRA2C, CTC1, DAO, MTOR, SLC38A3, NUDT9, P3H2, RARA, LYZ, TARS1, SLC1A1, UQCRB, MTRR, NFS1, AMY2A, SLC36A1, CACNB3, SDHA, NCF1, GSR, FOXL1, SCTR, RARB, PIM1, GGCX, CHRNA4, VARS1, GPX2, TAS1R2, TFF2, PARS2, FGF2, CACNB1, IL4I1, SORBS2, HTR2B, NFKB1, SMARCA5, MOGAT3, EPOR, SLC9A8, GABRG3, KYNU, TOP2B, CA1, NPPB, SLC18A1, PRKACA, IL2, GOT2, OAT, NARS1, SLC1A5, SLC7A8, HMOX1, CALY, MMAA, CHRNA9, PYGM, CRYZ, ADSS1, GRIN3A, OTC, KRTAP5-3, KCNMA1, CA5B, UQCRC2, CAD, SLC44A4, CYP17A1, PIK3CA, TRPV1, YARS1, GSS, PAH, AIM2, SLC18A2, CACNA1S, CYBB, UQCRH, SLC19A3, PPIB, PRSS1, HTR2C, HIF1AN, ACYP2, GAPDHS, TUBG1, PPARD, ACADSB, ADSS2, GLUL, CHRM1, CHRNA10, EPRS1, PLA2G2E, AOC3, HCRTR2, CARS2, PTGS1, SIGLEC1, NCF4, MT-CYB, CA4, SOAT2, SLC6A4, PKIA, JUN, KRTAP5-2, HCRTR1, PRODH, CFTR, GRIN2D, CYP2C9, SLC7A3, IARS2, LARS2, LCN2, PCCB, TTR, LCTL, CACNA1B, HSD3B1, GRIN1, CDK6, GABRA2, CA12, CACNA1I, CHRNA3, PGRMC1, AKR1C1, RUNX1T1, CYP2B6, P3H1, TPO, CYP1A2, PRKCD

Column: ao0c05680_si_002.xlsx-Table_S5-Table_S5_Major_hubs_in_the_network
Caption: ao0c05680_si_002.xlsx
Genes (170): CACNA1A, SLC6A1, NFKB1, CACNA1S, SERPINA1, PRKCD, EPRS1, ASNS, GJA1, AR, GSR, NMU, PTGS2, DRD1, JUN, GABRG2, PPIG, CYP2B6, GABRA2, TLR4, HMOX1, VEGFA, VDR, PPARA, CRH, ABCB1, PIK3R1, SOD2, CTH, GABRA6, PVALB, AKR1C3, ADRB2, NCF1, PTK2B, OPRK1, TNF, TOP2A, MT-CYB, AGXT, HCRTR2, DRD3, SLC6A3, FKBP1A, PRKACA, IL2, CYBB, SLC18A2, CHRM1, GLUL, HTR1A, VWF, PRKCA, TH, CYP1A2, YARS1, ADRA2A, CYP2C9, ANXA1, SDHB, GAST, NQO1, CACNA1H, OTC, GPT2, GRIN2A, DRD2, TAT, EGFR, GLRA3, ATP5F1A, TUBB, HTR3A, MTHFR, DRD4, HSP90AA1, GOT1, GNAS, GRIN1, CHRNA7, VCAM1, DARS1, IL4I1, CHRNA4, PIK3CA, CACNA1C, CACNA1D, DDC, WARS1, FPR1, SLC6A4, OPRD1, DAO, COMT, GOT2, SDHA, EGF, CAD, GABRB1, GSTP1, GCLC, HTR2B, CREB1, GRIN2C, ADRA1B, PAICS, ANXA5, CBS, ASS1, NCOA1, PLA2G4A, GABRB2, VARS1, GABRA1, ADRA1A, CHRNA1, PDE4B, FGF2, P2RY12, UGT1A8, MTOR, RXRA, TTR, RHO, GHRL, PRKCB, ADRA1D, ESR2, CACNB4, ATP5F1B, GABRD, NOS1, GABRG1, GAPDHS, HTR2A, CYP17A1, CRYZ, HK1, POMC, CYP19A1, GRIN2B, HTR2C, ESR1, HSD3B1, TRPV1, CACNA1B, OAT, ACHE, BCHE, UQCRC2, PPP1CC, SYK, OPRM1, CXCR4, PPARG, ALDH2, KARS1, HIF1A, CFTR, ARG1, CYP2A6, GPT, F2, NPY, CHRM2, GCG, RAC1, DRD5, SDHC, NR3C1

Column: ao0c05680_si_002.xlsx-Table_S6-Unnamed_1
Caption: ao0c05680_si_002.xlsx
Genes (26): GRIN2C, ADRA1A, CACNA1H, DRD5, CHRM2, CHRNA7, HTR2A, PRKACA, HTR2C, ADRA1D, PRKCB, PRKCA, ADRB2, GRIN2A, ADRA1B, PTK2B, CACNA1B, CACNA1A, CACNA1S, CACNA1C, NOS1, DRD1, CACNA1D, GRIN1, CHRM1, HTR2B
